Gene lists read by software from the paper's tables and supplementary files (Rummagene). Names were converted to human gene symbols, whatever the organism studied; row order is not kept.

Genes (52): SETDB1, PIK3C2B, KDM4C, DMD, NEDD4L, FSIP2, PIK3R1, DST, PIK3CG, CDKN2A, RB1, MAP2K4, SIRT2, EZH2, SETX, CTCF, MYC, KDM5C, SIRT5, ATRX, PDGFRB, KDM4A, KDM7A, KDM2B, NF1, FGF13, PIK3R4, SIRT6, PTEN, MAP3K20, DLG2, DNMT1, PIK3CA, HDAC9, MAP3K15, SETDB2, PIK3C2G, PIK3CB, MAP2K5, MAP3K9, MAP3K5, SETD2, MAPKAP1, KDM5A, PDGFRA, TP53, RAC1, KDM6A, MAP2K1, SIRT1, MAP2K2, MLLT3
Column: pone.0274383.s014.xlsx-Curated_SVs-Gene_name
Caption: demethylase genes (KDM2B, KDM4A, KMD4C, KDM7A) were present in all cell lines (Fig 2A, **S9 Table**)  Curated gene lists.Detailed summary of curated list of structural variants.(XLSX)  Click here for additional data file

Paper: PMC9469990
